Paper: PMC9181490
Gene lists read by software from the paper's tables and supplementary files (Rummagene). Names were converted to human gene symbols, whatever the organism studied; row order is not kept.

Column: ijms-23-06198.nxml--Molecules
Caption: tumor necrosis factor α (TNFα), interferon-γ (IFN-γ), lipopolysaccharide (LPS), and pathogen/damage molecular patterns [136] (**Table 3**)  Main molecules involved in necroptosisIFN-γLPSRIPK1RIPK3MLKLTNFR1TRADDFADDTRAF2TRAF5LUBACcIAP1cIAP2IKKαIKKβNEMOTAK1TAB1TAB2NF-kBCYLDE3-ligase PELI1
Genes (15): BIRC2, CYLD, FADD, IKBKG, IRF6, MLKL, NFKB1, RIPK1, RIPK3, TAB1, TAB2, TNFRSF1A, TRADD, TRAF2, TRAF5
